Paper: PMC6027473
Gene lists read by software from the paper's tables and supplementary files (Rummagene). Names were converted to human gene symbols, whatever the organism studied; row order is not kept.

Column: pharmaceuticals-11-00048.nxml--Channel
Caption: in breast and esophageal cancer [31,32] to name just a few examples (see also **Table 2**)  TRP channel expression in different cancer types and its correlation with patient prognosisTRPC1TRPC5TRPC6Prostate cancerTRPM2TRPM7Breast cancerNegative (ER(-)) invasive ductal carcinoma/lymph nodesTRPM8OsteosarcomaTRPV2Breast cancerEsophageal squamous cell carcinomaTRPV4Gastric cancerOvarian cancerTRPV6Pancreatic cancer
Genes (9): TRPM2, TRPV2, TRPM8, TRPC5, TRPV6, TRPC1, TRPC6, TRPM7, TRPV4
